Paper: PMC8072149
Source: Rummagene, which extracts columns of genes from supplementary tables. Genes are given as human symbols even where the study used another organism, and not in the table's order.

Column: fonc-11-621430.nxml--id
Caption: top 100 differentially expressed genes calculated from the UCSC Xena database are presented in **Table 2**  Top 100 differentially expressed genes from GEO database differential expression analysisTOMM6EEF1GARL6IP4U2AF1KIF20ATRAPPC5DDX47AC026464.4AC008894.2ZNF410AC138969.1EIF4A1XBP1RPS29RPL41P1SARNPC17orf49AP003108.2NPIPA9U2AF1L5AL445363.3PLSCR3MT-TPAC004057.1UBE2V1EIF3CLCHMP4ARPL23AP42RBM34FAM156APSMC1AC234031.1EIF3CNDST2RPL41P5POLR2J3NPIPA1MIR621RPL17CBWD3KLC1FOXM1AC090498.1PSMA6OVCA2MIA2SKP1RNASEKBBS1RPL36AFP236383.3FP236383.2FP671120.4ANKHD1ACAD11CBWD5EEF1DGTF2IP1SLX1AAARSD1LIMD1-AS1MEMO1RBM4TPX2CBWD2ATRIPPSMA2CCZ1BCMC4TEN1INO80B-WBP1RPL39CBWD1TOP3BRPL21P16SNX15PDLIM2RPS15ASERF1BNPIPB5TREX1AC125611.3NDUFV2NPIPB3ARPC4-TTLL3ATXN3CDC20WDR73AGAP5CCZ1NBPF10ASB3HNRNPCP2RN7SL1OGFOD2H3F3ASLX1A-SULT1A3AC139256.2EXO1
Genes (73): AARSD1, ACAD11, AGAP5, ANKHD1, ARL6IP4, ARPC4-TTLL3, ASB3, ATRIP, ATXN3, BACC1, BBS1, CCZ1, CCZ1B, CDC20, CHMP4A, CMC4, DDX47, EEF1D, EEF1G, EIF3C, EIF3CL, EIF4A1, EXO1, FAM156A, FOXM1, H3-3A, KIF20A, KLC1, LOC102724594, MEMO1, MIA2, NBPF10, NDST2, NDUFV2, NPIPA1, NPIPA9, NPIPB3, NPIPB5, OGFOD2, OVCA2, PDLIM2, PLSCR3, POLR2J3, PSMA2, PSMA6, PSMC1, RBM34, RBM4, RNASEK, RPL17, RPL36A, RPL39, RPS15A, RPS29, SARNP, SERF1B, SKP1, SLX1A, SNX15, TEN1, TOMM6, TOP3B, TPX2, TRAPPC5, TREX1, U2AF1, UBE2V1, WDR73, XBP1, ZNF410, ZNG1A, ZNG1B, ZNG1E
